Paper: PMC10944940
Source: Rummagene, which extracts columns of genes from supplementary tables. Genes are given as human symbols even where the study used another organism, and not in the table's order.

Column: fcell-12-1332944.nxml-TABLE_1-Gene
Genes (22): CLCC1, BEST1, LRAT, RGR, RPE65, SEMA4A, MYO7A, ABCA4, CRB1, BBS2, ARL6, IMPDH1, TOPORS, IMPG2, RP2, VWA8, TTC8, PROM1, SPATA7, MERTK, OFD1, TULP1

Column: fcell-12-1332944.nxml-TABLE_2-Gene
Genes (5): PRSS56, RGR, AQP4, CRB1, RLBP1
